Paper: PMC6387258
Source: Rummagene, which extracts columns of genes from supplementary tables. Genes are given as human symbols even where the study used another organism, and not in the table's order.

Column: ijms-20-00764.nxml--Target_Gene
Caption: Power Sybr Green Mastermix (Ambion Austin, TX, USA) and KiCqStart® SYBR® Green Primers (Sigma-Aldrich, **Table 1**)  Sequences of primers used for qRT-PCRβ-actinGADPHAQP1AQP3AQP4AQP5AQP6AQP8AQP9ORAI1ORAI2ORAI3STIM1STIM2TRPM2
Genes (13): STIM2, AQP9, ORAI1, AQP4, AQP6, ORAI2, AQP3, ORAI3, STIM1, AQP5, AQP8, TRPM2, AQP1
